Paper: PMC13586530
Source: Rummagene, which extracts columns of genes from supplementary tables. Genes are given as human symbols even where the study used another organism, and not in the table's order.

Column: jptm-2026-05-29-Supplementary-Table-S1.xlsx-Sheet1-Supplementary_Table_S1_A_list_of_648_genes_covered_by_Tempus_xT_CDx_assay
Genes (59): AXIN2, BCL2, BRAF, AKT1, BCR, BARD1, B2M, ASXL1, ARID5B, BLM, AURKB, AR, BCLAF1, BIRC3, ATIC, ABL2, AXIN1, AKT3, APC, ALK, AGO1, BRCA2, ASNS, ABL1, ACTA2, ABCB1, ABCC3, ARHGAP26, AKT2, BCORL1, BCL2L1, BCL7A, APLNR, ATP7B, BCL2L11, AURKA, AJUBA, ARID1A, APOB, BAP1, BRD4, ARID2, BCL6, ARID1B, BCOR, BCL10, AMER1, ACVR1B, ARHGAP35, ATM, ABRAXAS1, ASPSCR1, ATRX, BMPR1A, BRCA1, AXL, BCL11B, ARAF, ATR

Column: jptm-2026-05-29-Supplementary-Table-S1.xlsx-Sheet1-Unnamed_1
Genes (59): CARD11, CDK12, CSF1R, CD19, CKS1B, CCND2, CCND1, CHEK2, CCDC6, CHD7, CBL, CSF3R, CDK4, CD79B, C11orf65, C8orf34, CDH1, C3orf70, CBFB, CFTR, CD22, BUB1B, CEP57, BRIP1, CASR, CBLC, CHD2, CD40, CBR3, CBLB, CCND3, CDKN1A, CIC, CEBPA, BTK, CALR, CDC73, CREBBP, CHD4, CHEK1, CTCF, CDKN2C, CDKN1B, CRLF2, CCNE1, CASP8, CDK6, CDKN1C, CDKN2A, CDKN2B, CTLA4, CTC1, CD79A, CARM1, CDK8, CRKL, CD70, CIITA, BTG1

Column: jptm-2026-05-29-Supplementary-Table-S1.xlsx-Sheet1-Unnamed_2
Genes (58): ERBB3, EPHB2, EPHA2, ERG, EBF1, ERCC2, CUX1, EMSY, CUL3, ERCC3, EGF, ESR1, ERCC6, EPCAM, DDB2, CYP1B1, DAXX, ERCC5, CYP2D6, EPOR, DKC1, CYSLTR2, CTNNB1, DPYD, CXCR4, ERCC1, DDR2, ENG, CTRC, DDX3X, CYLD, CYP3A5, DICER1, EIF1AX, ERBB4, DOT1L, CUL4A, ERCC4, EGFR, ETS2, SLC49A4, DNM2, CUL4B, DIS3, DYNC2H1, ERRFI1, ETV1, ETS1, DIS3L2, EPHB1, ELF3, EP300, CUL1, EGLN1, ECT2L, CTNNA1, DNMT3A, EPHA7

Column: jptm-2026-05-29-Supplementary-Table-S1.xlsx-Sheet1-Unnamed_3
Genes (60): FGFR2, GATA2, FLT4, G6PD, FHIT, FGF14, FOXL2, FCGR2A, EWSR1, FANCA, FNTB, FANCB, FOXO1, GATA1, FRS2, FBXW7, FOXQ1, FGF4, FGF6, FOXP1, FOXA1, GALNT12, FGF10, FUBP1, TENT5C, ETV5, FGF1, GABRA6, FANCL, FGF7, FDPS, FUS, FOXO3, FLT1, FLCN, FGF23, FGF9, FAT1, FGF8, FGF3, FCGR3A, FANCF, FANCI, FLT3, FANCE, FGFR1, ETV6, FGF5, FH, FANCC, ETV4, EZH2, FBXO11, FGF2, FGFR4, FANCG, FANCD2, FANCM, FAS, FGFR3

Column: jptm-2026-05-29-Supplementary-Table-S1.xlsx-Sheet1-Unnamed_4
Genes (57): HAVCR2, H1-4, GATA6, HOXB13, HLA-DQA2, HLA-C, HNF1A, GEN1, GPS2, GATA3, HLA-F, HLA-DMB, HLA-DQB1, HSD3B2, HLA-DOB, HLA-DRB1, GRM3, HLA-E, IDH1, HLA-DQA1, HLA-DRB5, H4C5, GLI1, HLA-G, GREM1, HDAC4, H3-3A, HAS3, HLA-DPB1, HLA-B, GATA4, HDAC2, HNF1B, HLA-DQB2, HSP90AA1, GNAS, GLI2, HLA-DRA, GRIN2A, GPC3, GNA11, GNA13, HLA-DMA, HSPH1, HRAS, HLA-A, HSD11B2, H3C2, HOXA11, HLA-DPA1, GNAQ, HDAC1, HIF1A, HLA-DOA, HSD3B1, HGF, GSTP1

Column: jptm-2026-05-29-Supplementary-Table-S1.xlsx-Sheet1-Unnamed_5
Genes (60): ITPKB, LCK, LAG3, LEF1, IFNGR1, MAFB, KMT2D, KMT2B, JAK3, IL15, IKZF1, LATS1, LZTR1, MAD2L2, JUN, L2HGDH, IDO1, IRF2, IRS2, IFIT3, INPP4B, JAK2, IFNAR2, KAT6A, LYN, KIT, KDM5D, KDM5C, IFNL3, IKBKE, IFNAR1, IRF1, IFNGR2, KDM6A, LMO1, KLLN, LDLR, MAF, IRF4, IL7R, KMT2C, KMT2A, KEL, KEAP1, KRAS, ING1, LMNA, IFIT1, KLF4, IL6R, IL2RA, LRP1B, IDH2, KDR, IL10RA, KLHL6, JAK1, KDM5A, KIF1B, IFIT2

Column: jptm-2026-05-29-Supplementary-Table-S1.xlsx-Sheet1-Unnamed_6
Genes (60): MET, MAP2K4, MAGI2, MDM2, MYD88, NKX2-1, NOTCH2, MLLT3, NFE2L2, MYB, MKI67, NCOR2, MIB1, MEF2B, MTRR, MYCL, NPM1, MN1, MRE11, MYCN, NOTCH4, NOTCH1, NF2, MEN1, MPL, MCL1, MAP2K2, MTHFD2, MTOR, MUTYH, MLH3, NOP10, MAP3K7, MALT1, NF1, MC1R, NOTCH3, MAPK1, MAP3K1, MAP2K1, MTAP, NBN, MED12, NQO1, MS4A1, MYC, MSH6, MGMT, MSH2, MDM4, MYH11, NHP2, NFKBIA, MITF, MAX, MLH1, MTHFR, MSH3, NRAS, NCOR1

Column: jptm-2026-05-29-Supplementary-Table-S1.xlsx-Sheet1-Unnamed_7
Genes (59): PPP1R15A, PIK3C2B, POU2F2, POLE, PALLD, PRCC, PHLPP1, PIM1, PIK3CA, PDCD1LG2, PHF6, NTHL1, POLD1, PML, NUDT15, NSD2, NTRK1, PIAS4, OLIG2, PHLPP2, NSD1, POT1, PPP6C, PIK3R1, PIK3CG, P2RY8, PBRM1, NTRK2, POLH, PPP2R1A, PAX5, PLCG1, PAX3, PALB2, PPARD, PAX7, NTRK3, PIK3CD, PMS2, PMS1, PCBP1, PHOX2B, PLCG2, PDGFRA, NT5C2, PDGFRB, POLQ, PPM1D, PPP2R2A, NRG1, PDK1, PPARA, PPARG, PDCD1, PAK1, NUP98, PAX8, PIK3CB, PHGDH

Column: jptm-2026-05-29-Supplementary-Table-S1.xlsx-Sheet1-Unnamed_8
Genes (59): RAD21, RARA, RNF43, PTPRT, RUNX1T1, PTEN, RPL5, RANBP2, SEC23B, PRKAR1A, PRKN, RPS15, RRM1, SEMA3C, RAC1, RHEB, RAF1, ROS1, SDHB, RAD51D, PTPN22, SDHA, PTPN11, RAD51B, RECQL4, RAD51C, RET, PTPRD, RAD50, RAD54L, SDHD, RUNX1, RXRA, RB1, RASA1, RIT1, PRKDC, RHOA, PTPN13, RPTOR, SF3B1, RINT1, RPS6KB1, PRDM1, SDHAF2, RICTOR, RAD51, RNF139, PREX2, PRSS1, SETD2, PTCH1, SETBP1, QKI, SGK1, PTCH2, SDHC, SCG5, RSF1

Column: jptm-2026-05-29-Supplementary-Table-S1.xlsx-Sheet1-Unnamed_9
Genes (60): TBL1XR1, SMO, TMEM127, TAP2, TBX3, TET2, SMC1A, SHH, TCL1A, TFEC, SPRED1, SMARCB1, SOX10, SLIT2, SPEN, STK11, SOD2, STAT6, SMARCA4, TIGIT, TFE3, STING1, SMAD2, SLX4, SPINK1, STAG2, SOX2, SMAD3, SRC, TGFBR2, SLC47A2, TGFBR1, SMARCA1, TAF1, SYNE1, TAP1, TFEB, SMAD4, SMARCE1, STAT5A, SMC3, SOCS1, SRSF2, SYK, SH2B3, TARBP2, SPOP, STAT4, SUZ12, SLC26A3, TCF7L2, STAT5B, TBC1D12, TANC1, SOX9, SUFU, TCF3, STAT3, NHERF1, TERT

Column: jptm-2026-05-29-Supplementary-Table-S1.xlsx-Sheet1-Unnamed_10
Genes (48): TOP2A, TP53, WEE1, VHL, TP63, VEGFB, WT1, WNK1, XPC, ZNF750, TNFRSF9, UGT1A9, TMPRSS2, XRCC1, ZNF471, VEGFA, UMPS, WRN, XPO1, ZNRF3, XPA, XRCC3, TNFAIP3, TOP1, U2AF1, TYMS, TSHR, VSIR, TSC2, TSC1, WNK2, ZNF620, TUSC3, ZMYM3, TNFRSF17, UGT1A1, ZFHX3, YEATS4, TNF, ZNF217, TNFRSF14, TRAF3, TRAF7, XRCC2, ZRSR2, TPMT, UBE2T, TPM1
